Paper: PMC12335461
Gene lists read by software from the paper's tables and supplementary files (Rummagene). Names were converted to human gene symbols, whatever the organism studied; row order is not kept.

Column: 41598_2025_14521_MOESM1_ESM.docx-1-Site
Genes (9): ADCY2, ADCY1, ADCY9, ADCY4, ADCY8, ADCY5, ADCY7, ADCY3, ADCY6
